Paper: PMC11760662
Gene lists read by software from the paper's tables and supplementary files (Rummagene). Names were converted to human gene symbols, whatever the organism studied; row order is not kept.

Column: FSB2-39-e70341.nxml-TABLE_2-Assay
Genes (11): TNFRSF10A, HAVCR1, BOC, KITLG, NPPB, IL6, CEACAM8, PTX3, LPL, ACE2, CTRC
